Paper: PMC7230567
Gene lists read by software from the paper's tables and supplementary files (Rummagene). Names were converted to human gene symbols, whatever the organism studied; row order is not kept.

Column: jcm-09-00966.nxml--Genes
Caption: RNA is also a crucial player involved in regulating chromatin structure and gene expression (**Table 2**)  Epigenetic factors implicated in ASDDNA methylationUBE3AOXTRSHANK3Histone modificationHIST1H1ECHD8ARID1BBCL11AADNPMicro RNA
Genes (8): ANKRD11 FMR1 HNF1B KALRN KCTD13 RIMS4 SHANK3 ZNF292

Column: jcm-09-00966.nxml--Epigenetic_Factors
Genes (8): ADNP ARID1B BCL11A CHD8 H1-4 OXTR SHANK3 UBE3A
